Paper: PMC7342879
Source: Rummagene, which extracts columns of genes from supplementary tables. Genes are given as human symbols even where the study used another organism, and not in the table's order.

Column: cjh-40-08-656.nxml--例号
Caption: 4．WES：本组9例RDD患者WES原始数据采用Trimmomatic、bwa、GATK软件进行数据比对及变异分析，包括单核苷酸变异（SNV）或碱基序列的插入与缺失（InDel）等。采用Annovar软件对变异位点进行注释，并对变异位点进行检索数据库及相关文献。注释数据库如下：人类基因参考组（Hg38）、dbSNP、cytoBand、genomicSuperDups、avsnp150、ljb26_all、1000g2015aug_all、COSMIC83、ExAC03和ClinVar_20170905，同时应用生物信息学软件PolyPhen.2、SIFT对获得的位点进行致病性预测。一共发现16种基因突变，包括TTN、KMT2D、NOTCH1、FAT1、MFHAS1、NCOR1、MEF2B、mTOR、PLCG2、NFKBIE、EPPK1、TET2、RHOA、ATG2B、LYN、NRXN3等。合计25个SNV或InDel（22个错义突变，1个无义突变，1个移码缺失，1个非移码插入），详细结果见**表2**  9例Rosai-Dorfman病患者全基因组外显子测序结果TTNSNVInDelKMT2DMTORNFKBIERHOAATG2BNRXN3
Genes (12): EPPK1, FAT1, KMT2D, LYN, MEF2B, MFHAS1, NCOR1, NOTCH1, PLCG2, RHOA, TET2, TTN

Column: cjh-40-08-656.nxml--基因
Genes (7): ATG2B, KMT2D, MTOR, NFKBIE, NRXN3, RHOA, TTN
